Paper: PMC10558571
Source: Rummagene, which extracts columns of genes from supplementary tables. Genes are given as human symbols even where the study used another organism, and not in the table's order.

Column: 41419_2023_6171_MOESM7_ESM.docx-0-Gene_names
Caption: with G6PD. Mass spectrometric analysis showed that HSPA8/HSC70 was found in G6PD-associated proteins (Table **S5**)  Table S5
Genes (13): HNRNPA1, HNRNPF, HNRNPH1, HNRNPH2, HNRNPK, HSPA8, MYH9, PABPC1, PABPC4, RBM14, THRAP3, TRIM29, VIM

Column: 41419_2023_6171_MOESM5_ESM.xls-Table_S1-Unnamed_1
Caption: Table S3
Genes (2471): AARD, ABCA12, ABCA4, ABCA7, ABCB5, ABCC1, ABCC12, ABCC2, ABCC3, ABCD1, ABCG4, ABHD3, ABI3BP, ABITRAM, ABLIM1, ABLIM3, ABTB1, ACADL, ACBD7, ACE2, ACER2, ACKR1, ACKR3, ACOT1, ACOT2, ACOT9, ACOX2, ACSL6, ACSS2, ACTA2, ACTG2, ACTL6B, ACTN2, ACTR3C, ACVR1C, ACVRL1, ACYP1, ADAM11, ADAM15, ADAM19, ADAM22, ADAM23, ADAM9, ADAMTS1, ADAMTS12, ADAMTS14, ADAMTS15, ADAMTS3, ADAMTS7, ADAMTS9, ADAMTSL1, ADAMTSL5, ADCY5, ADCYAP1, ADCYAP1R1, ADGRB1, ADGRB2, ADGRB3, ADGRE5, ADGRF3, ADGRF5, ADGRG1, ADGRG4, ADGRL3, ADORA1, ADORA2A, ADORA2B, ADRA1B, ADRA2A, ADRB1, ADRB2, AFAP1L2, AFF3, AFMID, AFP, AGA, AGAP2, AGMO, AGT, AGTR1, AHNAK, AHRR, AIF1L, AIFM3, AIM2, AJUBA, AK4, AKAP12, AKAP14, AKAP19, AKAP5, AKNAD1, AKR1E2, ALB, ALDH3B1, ALDH8A1, ALG3, ALPK2, ALX3, AMACR, AMELX, AMH, AMIGO2, AMN1, AMOT, AMOTL2, AMY1A, AMY1B, AMY1C, ANG, ANGPT1, ANK1, ANKH, ANKRD1, ANKRD30B, ANKRD34A, ANKRD45, ANKRD63, ANKS1B, ANO5, ANTXR1, ANTXR2, ANXA1, ANXA3, ANXA9, AOPEP, AOX1, AP1G2, AP1S3, AP3B2, AP4S1, APBA1, APBB1, APBB2, APC2, APCDD1, APEX1, APLN, APOBEC3B, APOBEC3C, AQP1, AQP3, AQP7, ARAP2, ARC, ARFGEF3, ARG2, ARHGAP15, ARHGAP18, ARHGAP22, ARHGAP24, ARHGAP26, ARHGAP27, ARHGAP29, ARHGAP4, ARHGAP40, ARHGAP44, ARHGAP6, ARHGAP9, ARHGDIB, ARHGEF17, ARHGEF3, ARHGEF6, ARID4A, ARID5A, ARID5B, ARK2C, ARL15, ARL4C, ARL4D, ARMCX1, ARMCX4, ARMH4, ARPC1B, ARPP21, ARRB2, ARRDC4, ARSF, ASAP3, ASB9, ASIC4, ASS1, ASXL3, ATG101, ATL1, ATOH8, ATP10D, ATP1A2, ATP1A3, ATP1B2, ATP2B2, ATP2B3, ATP2B4, ATP2C1, ATRNL1, AUTS2, AVPR1A, AXIN2, B3GALT1, B3GALT2, B3GALT4, B3GAT2, B4GALNT1, B4GALNT3, B4GALNT4, BAALC, BAHCC1, BAIAP2L1, BANK1, BARHL2, BAZ1A, BCAM, BCL11A, BCL11B, BCL6, BDKRB2, BDNF, BEGAIN, BEND6, BEND7, BEST3, BEX1, BEX5, BGN, BHLHE22, BHLHE41, BICDL1, BLK, BLNK, BMERB1, BMP4, BMP5, BMP8B, BMPER, BMX, BOC, BOK, BPHL, BRD3OS, BRINP1, BRSK1, BRSK2, BSCL2, BSN, BST2, BTBD17, BTBD19, BTBD3, BTN3A1, BTN3A2, C11orf86, C14orf132, C14orf180, C16orf89, C17orf113, C1GALT1, C1QTNF1, C1QTNF2, C1R, C1RL, C1S, C1orf198, C1orf226, C1orf232, C2CD4C, C3, C3orf18, C3orf70, C4A, C4B, C5AR1, C6, C6orf15, C9orf72, CA10, CA12, CA14, CABCOCO1, CABP4, CABP7, CABYR, CACHD1, CACNA1B, CACNA1H, CACNA1I, CACNA2D2, CACNA2D4, CACNB2, CACNB4, CADM1, CADM3, CADPS, CALCB, CALCR, CALM1, CAMK2B, CAMK2D, CAMK4, CAMKK1, CAMKV, CAPN10, CAPN5, CARD10, CARMIL1, CARMIL2, CARMIL3, CARTPT, CASK, CASP1, CASQ1, CAVIN1, CAVIN4, CBFA2T2, CBFA2T3, CBLN1, CCDC102B, CCDC13, CCDC141, CCDC149, CCDC171, CCDC172, CCDC177, CCDC3, CCDC33, CCDC80, CCDC85A, CCDC87, CCDC88C, CCDC89, CCDC92B, CCM2L, CCN1, CCN2, CCN4, CCNB1IP1, CCND2, CCND3, CCNE2, CCSAP, CCSER1, CD200R1, CD226, CD274, CD34, CD36, CD44, CD5, CD82, CDC42EP1, CDC42EP2, CDC42EP4, CDH10, CDH11, CDH12, CDH15, CDH16, CDH18, CDH2, CDH23, CDH3, CDH5, CDH7, CDH9, CDHR1, CDK17, CDK5R1, CDK5R2, CDKAL1, CDKN1A, CDKN2B, CDS1, CEBPA, CEBPD, CELF3, CELF4, CELSR2, CEMIP, CEMIP2, CENPV, CEP112, CEP15, CEP41, CERKL, CES4A, CFAP184, CFAP263, CFAP276, CFAP61, CFB, CFH, CFHR1, CFI, CFL2, CGNL1, CHD5, CHGA, CHGB, CHI3L1, CHI3L2, CHODL, CHPF, CHRFAM7A, CHRNA1, CHRNA3, CHRNA7, CHRNB2, CHST2, CHST5, CHST7, CITED1, CKAP2, CKMT1A, CKMT1B, CLDN1, CLDN16, CLEC18A, CLGN, CLIC2, CLIP4, CLK1, CLSTN2, CLU, CLVS1, CLVS2, CMTR1, CNIH2, CNIH3, CNKSR2, CNNM1, CNR1, CNRIP1, CNTFR, CNTN1, CNTN2, CNTNAP2, CNTNAP3, CNTNAP3B, CNTNAP5, COBL, COL11A1, COL12A1, COL14A1, COL16A1, COL19A1, COL1A1, COL24A1, COL25A1, COL27A1, COL4A3, COL4A4, COL4A5, COL5A2, COL6A1, COL6A2, COL9A2, COL9A3, COMP, COQ8A, CORIN, CORO1A, CORO2B, CORO6, COTL1, CP, CPA2, CPA3, CPA4, CPA5, CPE, CPLX1, CPLX2, CPM, CPNE4, CPO, CPT1A, CPXM1, CRACD, CRACDL, CRB1, CREB5, CRH, CRHR1, CRIM1, CRLF1, CRMP1, CRPPA, CRTAC1, CRYAB, CRYBB3, CRYBG3, CRYM, CSF1, CSPG4, CSPG5, CSRP1, CSTA, CSTB, CTAG1A, CTHRC1, CTNNBIP1, CTNND2, CTSA, CTSC, CUBN, CXCL12, CXCR4, CXXC4, CXXC5, CYB561, CYB561A3, CYB5A, CYB5R2, CYFIP2, CYP17A1, CYP1A1, CYP24A1, CYP26B1, CYP2J2, CYP7B1, CYSTM1, CYTIP, CYTL1, DAB1, DAB2, DAB2IP, DACH1, DACT3, DAND5, DAPK2, DBX2, DCAF4, DCAF4L1, DCBLD2, DCC, DCHS1, DCT, DCX, DDIT3, DDN, DDR1, DDX3Y, DEF6, DENND2D, DEPDC5, DEPDC7, DEPP1, DEPTOR, DERL3, DGKG, DGLUCY, DHRS2, DHRS3, DHRS4, DHRS4L2, DHRS7, DHX32, DIPK1A, DIRAS1, DISC1, DISP2, DISP3, DKK2, DKK3, DLG1, DLG3, DLGAP1, DLGAP3, DLX1, DLX3, DMRTA1, DNAAF19, DNAAF3, DNAH1, DNAH5, DNAH6, DNAJB4, DNAJB5, DNAJC12, DNAJC5B, DNAJC6, DNM3, DNMBP, DOC2A, DOCK11, DOCK5, DOCK6, DOK6, DORIP1, DPCD, DPF1, DPP4, DPYSL3, DPYSL4, DRAM1, DRAXIN, DRD2, DSCAML1, DSE, DTX1, DTX2, DTX4, DUSP1, DUSP15, DUSP23, DUSP26, DUSP4, DUSP5, DUSP6, DUSP7, DUSP9, DYNC2LI1, E2F3, E2F7, EBF3, EDA, EDA2R, EDEM2, EDN1, EDN2, EDNRA, EEF1A2, EEF1AKMT4, EEIG2, EFCAB12, EFEMP1, EFHD2, EFNB3, EFS, EGF, EGFL7, EGLN3, EGR1, EHD1, EHD4, EHF, EIF1AY, EIF4E1B, EIF5A2, ELAPOR1, ELAVL2, ELAVL3, ELK3, ELMO3, ELMOD1, ELN, ELOVL2, ELOVL3, ELOVL7, EMB, EMID1, EMILIN1, EMILIN3, EML1, EML5, EML6, EMP1, EMP2, EMP3, EMX1, ENAH, ENC1, ENHO, ENKUR, ENO2, ENO3, ENOX1, ENPP1, ENPP2, ENPP4, ENTPD1, ENTREP1, EPAS1, EPB41, EPB41L2, EPB41L4A, EPCAM, EPDR1, EPHA10, EPHA2, EPHA4, EPHA6, EPHB3, EPHX1, EPS8L1, ERBB4, ERFE, ERICH2, ERLIN2, ERRFI1, ERVMER34-1, ESRRB, ESRRG, ESYT3, ETFB, ETNK2, ETNPPL, ETS2, EVA1A, EVL, EXOC3L1, EXT1, EYA4, F2RL1, F3, F8, F8A1, FABP3, FABP5, FABP6, FABP7, FADS2, FADS3, FAM107B, FAM110D, FAM114A1, FAM124A, FAM131C, FAM167A, FAM174B, FAM181B, FAM20C, FAM216A, FAM222A, FAM234B, FAM43A, FAM43B, FAM47E, FAM78B, FAM89A, FAS, FAT2, FBLL1, FBLN5, FBN1, FBXL13, FBXL16, FBXL7, FBXO32, FCGBP, FCGRT, FDXACB1, FDXR, FEV, FEZ1, FEZF2, FGD4, FGF1, FGF12, FGF13, FGF14, FGF18, FGF2, FGF5, FGF9, FGFR1, FGFR2, FGFRL1, FGGY, FGR, FHAD1, FHL1, FIBCD1, FIBIN, FIGN, FILIP1, FKBP10, FKBP1B, FKBP7, FLNC, FLT3LG, FMNL3, FMO3, FMO4, FN1, FNDC1, FNTB, FOCAD, FOS, FOSB, FOXA1, FOXC1, FOXF2, FOXG1, FOXL2NB, FOXN3, FOXN4, FOXO6, FOXP1, FOXQ1, FOXS1, FRAS1, FREM1, FRMD3, FRMD4A, FRMD6, FRMPD3, FRMPD4, FSTL1, FSTL4, FSTL5, FUT8, FUT9, FXYD6, FZD2, FZD4, FZD5, GAB2, GAB3, GABARAPL1, GABBR2, GABRA1, GABRA5, GABRB2, GABRB3, GABRE, GABRG2, GABRP, GABRQ, GAD1, GADD45A, GADD45B, GADD45G, GALNT10, GALNT12, GALNT13, GALNT14, GALNT16, GALNT2, GALNT5, GALNT6, GAP43, GAREM1, GAS2, GASK1B, GATA2, GATD3, GBP1, GBP5, GBX1, GCA, GCLM, GCNT1, GCNT2, GDAP1, GDAP1L1, GDF15, GDF5, GDNF, GDPD5, GFI1, GFOD1, GFRA1, GGT1, GGT5, GJA1, GJA3, GLB1, GLB1L, GLCCI1, GLCE, GLDC, GLIPR1, GLIS1, GLIS2, GLS, GLTP, GLUL, GMPR, GNA14, GNAO1, GNAZ, GNG11, GNG12, GNG2, GNG4, GOLGA7B, GOLGA8H, GOLGA8K, GOLGA8N, GOLGA8O, GOLGA8Q, GOLGA8R, GOLGA8S, GOLGA8T, GP1BB, GPC1, GPC3, GPC4, GPCPD1, GPHN, GPNMB, GPR12, GPR137C, GPR146, GPR153, GPR155, GPR158, GPR161, GPR19, GPR37, GPR68, GPR85, GPR88, GPRC5B, GPRC5C, GPRIN1, GPSM1, GPSM2, GPX3, GRAMD1B, GRAMD1C, GRAMD2B, GRAMD4, GRB7, GRIA2, GRIA4, GRID1, GRIK2, GRIK3, GRIK4, GRIK5, GRIN2C, GRIN3A, GRIP1, GRK3, GRM2, GRM4, GRN, GRTP1, GSDMB, GSDMD, GSDME, GSE1, GSN, GSTA1, GSTA2, GSTM2, GSTM3, GSTM4, GSTZ1, GUCY1A1, GUCY1B1, GYG1, GYG2, H2AC18, H2AC6, H2BC12, H2BC21, H2BC4, H4C15, HAND2, HAPLN3, HAPLN4, HAS3, HBE1, HBEGF, HCAR2, HCAR3, HCN1, HCN3, HDAC7, HEBP1, HEPACAM2, HES4, HES6, HEY1, HEY2, HEYL, HGF, HHAT, HID1, HIRIP3, HIVEP3, HK2, HLA-DMA, HLA-E, HLX, HMCN2, HMGA2, HMGN5, HNMT, HOXA13, HOXC13, HOXD3, HPCAL1, HPD, HRH1, HRH2, HRH3, HRK, HS3ST1, HS3ST5, HSD11B1, HSD17B1, HSF2BP, HSPB1, HSPB2, HSPB7, HSPG2, HTR1A, HTR1D, HTR7, HUNK, HYAL1, ICA1, ICAM1, ICAM3, ID2, IER3, IFFO2, IFI16, IFI27, IFI44, IFI6, IFIT1, IFIT2, IFIT3, IFITM2, IFITM3, IFNE, IFTAP, IGDCC3, IGDCC4, IGF1, IGF1R, IGF2BP2, IGF2R, IGFBP2, IGFBP4, IGFBP7, IGFBPL1, IGFN1, IGSF11, IGSF21, IKZF2, IKZF3, IL10RA, IL12A, IL13RA1, IL15, IL17D, IL17RD, IL17RE, IL18, IL1B, IL1RAP, IL31RA, IL33, IL4R, IL6, IL6ST, IMPA2, INA, INHBE, INMT, INPP5A, INSM1, INSM2, INSYN1, INSYN2A, IPCEF1, IQCH, IQGAP2, IQSEC1, IQSEC3, IRAG2, IRF6, ISLR, ISY1-RAB43, ITGA1, ITGA10, ITGA11, ITGA2, ITGA3, ITGA4, ITGA5, ITGA9, ITGAM, ITGB3, ITGB5, ITGB8, ITGBL1, ITIH3, ITIH4, ITM2A, ITPKB, ITPR1, ITPR3, ITPRIPL2, JAG2, JAKMIP1, JAKMIP2, JAM2, JDP2, JMY, JPH2, JUN, JUP, KALRN, KANK4, KAZALD1, KAZN, KBTBD11, KCNA1, KCNA2, KCNB2, KCNC1, KCNC2, KCNC3, KCNC4, KCND2, KCND3, KCNG1, KCNH4, KCNH6, KCNIP1, KCNJ11, KCNJ3, KCNJ4, KCNJ6, KCNJ8, KCNK1, KCNK13, KCNK5, KCNK6, KCNMA1, KCNMB4, KCNN1, KCNN2, KCNN3, KCNN4, KCNQ2, KCNQ4, KCNS3, KCNV1, KCTD15, KCTD16, KCTD8, KDM5D, KDM8, KHDRBS3, KIAA0319, KIAA0513, KIAA1210, KIAA1549L, KIAA1586, KIAA1614, KIAA1671, KIF13A, KIF1A, KIF1C, KIF21B, KIF26A, KIF26B, KIF9, KIRREL2, KLC3, KLF5, KLHDC7A, KLHDC8A, KLHDC8B, KLHL28, KLHL29, KLHL32, KLHL38, KLHL4, KLRC2, KPTN, KRCC1, KRT18, KRT222, KRT75, KRT8, KRT80, KRT86, KYNU, L1CAM, LAMA4, LAMB2, LAMB3, LAMC2, LAMP5, LANCL3, LARP6, LASP1, LAYN, LBH, LBX1, LCA5L, LCAT, LCP1, LDLR, LFNG, LGALS12, LGALS3BP, LGALS7, LGALS8, LGI2, LGI4, LHFPL2, LHFPL4, LHX9, LIMCH1, LIMD2, LIN7A, LINC02210-CRHR1, LINGO1, LINGO2, LMLN, LMNTD1, LMO1, LMO2, LMO3, LMO4, LMOD1, LMTK1, LNPK, LNX1, LOC107987457, LOC112268076, LOC112268342, LOC728392, LONRF2, LONRF3, LPAR1, LPAR6, LPIN1, LPIN3, LPL, LRATD2, LRFN2, LRFN5, LRG1, LRGUK, LRIG1, LRIG3, LRMDA, LRP1, LRP1B, LRP4, LRP8, LRRC63, LRRC7, LRRC73, LRRC75A, LRRCC1, LRRN2, LRRN4, LRRN4CL, LRTM2, LSAMP, LTBP1, LTBP4, LTBR, LURAP1L, LUZP2, LY6H, LYPD6B, LYPLAL1, LZIC, LZTS1, MACC1, MADD, MAFB, MAGEA4, MAGEC3, MAGED4, MAGEE1, MAGEH1, MALL, MAN1C1, MAN2B2, MANEAL, MAP3K1, MAP3K5, MAP3K8, MAP4K4, MAP6, MAP6D1, MAPK10, MAPK8, MAPK8IP2, MAPT, MARCHF4, MASP1, MAST1, MAST4, MATN2, MATN3, MB21D2, MBIP, MCAM, MCF2L2, MCOLN3, MCTP1, MDGA1, MDGA2, MDP1, ME1, MEDAG, MEGF11, MEGF6, MEST, MET, METRN, METTL25, MEX3B, MFAP4, MFGE8, MFSD2A, MGAT3, MGAT5B, MGLL, MGP, MID1, MID2, MIEN1, MILR1, MIPOL1, MIS18BP1, MITF, MKNK2, MLH3, MLLT3, MLXIPL, MLYCD, MMD, MMP11, MMP16, MMP24, MMRN2, MN1, MNX1, MOB3C, MORN1, MOXD1, MPP1, MPPED1, MPZL3, MRAP, MRAP2, MRC2, MRGPRE, MSANTD1, MSC, MSI1, MSMP, MSR1, MSRB3, MSTN, MSX1, MTARC1, MTCL1, MTCL2, MTCL3, MTHFD1L, MTSS1, MTURN, MTUS2, MUC1, MUC13, MUC15, MUSTN1, MXI1, MXRA5, MYBPC1, MYC, MYCL, MYH14, MYLK, MYLK3, MYO10, MYO1D, MYO6, MYO7A, MYOF, MYORG, MYRF, MYT1, MYT1L, MYZAP, N4BP2L1, NAA60, NACAD, NALCN, NALF1, NALF2, NAPB, NAV1, NAV2, NBL1, NBPF10, NBPF14, NCALD, NCAM1, NCEH1, NCK2, NCOR2, NDN, NDNF, NDP, NDRG1, NDRG4, NDST3, NDST4, NEBL, NECAB1, NECTIN1, NECTIN2, NEDD9, NEFL, NEFM, NEK11, NELL1, NEO1, NET1, NETO1, NETO2, NEURL1B, NEUROD1, NEUROD2, NEUROD4, NEXMIF, NEXN, NFAM1, NFKBIA, NFKBIZ, NGFR, NHLH1, NHS, NHSL2, NID1, NID2, NIM1K, NINJ1, NINL, NKAIN1, NKAIN3, NKX2-1, NKX2-2, NLGN3, NLRP1, NME5, NMNAT2, NMRK1, NMU, NNMT, NOG, NOL4, NOS1AP, NOTCH2NLA, NOTCH2NLB, NOTCH3, NOTUM, NOXA1, NPAS4, NPBWR1, NPC1L1, NPHP1, NPNT, NPR3, NPTX1, NPTX2, NPTXR, NQO1, NR2F1, NR3C2, NR4A2, NRARP, NRCAM, NRG2, NRG3, NRL, NRP2, NRSN1, NRXN2, NRXN3, NSG1, NT5C2, NT5E, NT5M, NTF3, NTN3, NTN4, NTNG1, NTNG2, NTRK1, NTRK3, NTS, NTSR1, NUAK1, NUAK2, NUDT11, NUDT16, NUDT4, NWD2, NXF2, NXN, NXPH2, NYNRIN, OAF, OAS1, OAS3, OBI1, ODAD1, OGDHL, OGFRL1, OLFM1, OLFM2, OLFM3, OLFML2B, ONECUT2, OPRD1, OPRL1, OR2T33, OR51B4, OR51B5, ORAI2, OSBP2, OSBPL10, OSBPL5, OSBPL6, OSBPL9, OSR1, OSR2, OTOGL, OTUB2, OTUD7A, OTULINL, P2RX5, P2RX7, P2RY6, P3H2, P3H4, P4HA2, PACSIN1, PADI1, PADI2, PADI3, PAG1, PAK1, PAK5, PAK6, PALM3, PALMD, PAMR1, PAPPA, PAPPA2, PAPSS1, PAPSS2, PAQR4, PAQR5, PAQR6, PAQR8, PAQR9, PARD6B, PARD6G, PARM1, PARP9, PAX5, PAX6, PBX3, PC, PCBP3, PCDH10, PCDH18, PCDH20, PCDH7, PCDH8, PCDH9, PCDHA1, PCDHA2, PCDHA3, PCDHGA11, PCED1B, PCK2, PCLAF, PCNX4, PCSK1, PCSK1N, PCSK2, PCTP, PDCD10, PDE11A, PDE1C, PDE2A, PDE3A, PDE4B, PDE4C, PDE5A, PDE7A, PDE7B, PDE9A, PDGFB, PDGFD, PDGFRL, PDK3, PDLIM5, PDP1, PDXK, PDYN, PDZD2, PDZD4, PDZD7, PEA15, PEG10, PER1, PER2, PFKFB3, PGAP2, PGF, PGM5, PGRMC1, PHACTR1, PHACTR3, PHEX, PHF21B, PHLDA2, PHLDB2, PHYHIPL, PI3, PIH1D2, PIK3IP1, PIK3R3, PIM1, PIPOX, PIR, PITPNC1, PITPNM1, PITPNM2, PITX1, PKIA, PKIB, PKP2, PLAAT3, PLAC1, PLAGL1, PLAT, PLAU, PLAUR, PLB1, PLBD1, PLCB2, PLCD4, PLCH2, PLCL2, PLD1, PLD5, PLEKHA2, PLEKHA4, PLEKHA6, PLEKHA7, PLEKHG3, PLEKHG4B, PLEKHG5, PLEKHH2, PLEKHH3, PLEKHO1, PLIN4, PLIN5, PLK2, PLP1, PLPP1, PLPP2, PLPP4, PLPP7, PLPPR1, PLPPR4, PLPPR5, PLS3, PLTP, PLXNA2, PLXNA4, PLXNB1, PLXNC1, PMAIP1, PMEL, PMEPA1, PNKD, PNMA1, PNMA2, PNMA6A, POC1B-GALNT4, PODXL, POFUT2, POLE2, POLR2J3, POSTN, POU2AF1, POU2AF3, POU3F2, POU4F1, POU6F1, PPARD, PPARG, PPDPFL, PPFIA2, PPFIA3, PPFIBP1, PPFIBP2, PPM1E, PPM1H, PPM1L, PPP1R16B, PPP1R17, PPP1R1B, PPP1R3E, PPP2R2B, PPP2R2C, PPP2R3A, PPP2R3C, PRAG1, PRAME, PRDM1, PRDM8, PRDX6, PRELID2, PRELP, PREX1, PREX2, PRG4, PRICKLE1, PRIMA1, PRKAR1B, PRKAR2B, PRKCA, PRKCB, PRKCH, PRKD1, PRKG1, PRKG2, PROCR, PROSER2, PROX1, PRPSAP2, PRR5L, PRRT2, PRRT3, PRRX1, PRSS12, PRSS23, PRSS3, PRSS35, PRTFDC1, PSD, PSD2, PSD4, PSTPIP1, PSTPIP2, PTCHD1, PTER, PTGDS, PTGER3, PTGES, PTGFR, PTGIS, PTGS1, PTGS2, PTPN21, PTPRB, PTPRD, PTPRE, PTPRH, PTPRK, PTPRN, PTPRN2, PTPRQ, PTPRU, PTPRZ1, PTX3, PUDP, PXDC1, PXDN, PYGM, QPRT, QRFPR, QSOX1, RAB11FIP4, RAB15, RAB26, RAB27B, RAB2B, RAB33A, RAB3B, RAB3C, RAB43, RAB6B, RAB7B, RABGAP1L, RAD51B, RAI14, RALYL, RANBP3L, RAP1GAP, RAP1GAP2, RAPGEF3, RAPGEF4, RASA3, RASAL1, RASGEF1B, RASGRF2, RASGRP1, RASL11A, RASL11B, RASSF5, RASSF8, RASSF9, RBFOX3, RBMS3, RBP5, RBP7, RBPMS, RBPMS2, RCAN1, RCN3, RCOR2, REEP1, RELN, REPS2, RERG, REST, RFLNB, RFTN1, RFTN2, RFX2, RGL3, RGS16, RGS17, RGS3, RGS4, RGS5, RHBDF2, RHBDL1, RHBDL2, RHBDL3, RHOB, RHOBTB2, RHOF, RHOJ, RHOQ, RHOU, RHPN1, RIC3, RIMBP3, RIMKLA, RIMS1, RIMS2, RIMS3, RIMS4, RIN1, RIOX2, RIPOR2, RIPPLY3, RLN2, RNASE4, RNF112, RNF144A, RNF182, RNF217, ROBO1, ROBO2, RORA, ROS1, RPH3A, RPL39L, RPRML, RPS4Y1, RPS6KA2, RPS6KA5, RPS6KL1, RRAGD, RRAS2, RTL5, RTN1, RTN2, RTN4R, RTN4RL1, RTN4RL2, RTP1, RTTN, RUNDC3A, RXFP1, S100A10, S100A11, S100A13, S100A2, S100A3, S100A4, S100A5, S1PR1, SALL2, SAMD11, SAMD12, SAMD14, SAMD4A, SARM1, SASH1, SAT1, SATB1, SBK1, SCAMP5, SCARA3, SCARB1, SCEL, SCG2, SCG3, SCGN, SCML1, SCN1B, SCN3A, SCN3B, SCN4B, SCN8A, SCNN1D, SCPEP1, SCRG1, SCRT1, SCRT2, SCUBE3, SDC1, SDC2, SDC4, SDK1, SDK2, SDS, SEC16B, SEL1L3, SELENBP1, SELENOM, SEMA3E, SEMA3F, SEMA4B, SEMA4F, SEMA6C, SEMA6D, SEMA7A, SEPTIN3, SEPTIN5, SEPTIN6, SEPTIN9, SERF1B, SERINC2, SERINC5, SERPINB6, SERPINE1, SERPINH1, SERPINI1, SERTAD2, SESN1, SESTD1, SEZ6, SEZ6L, SEZ6L2, SFN, SFRP1, SFRP4, SFT2D1, SFTPA2, SH2D3C, SH2D5, SH3BGR, SH3GL2, SH3PXD2A, SH3TC2, SHANK3, SHB, SHC1, SHC2, SHC4, SHF, SHISA3, SHISA4, SHISA8, SHROOM1, SHROOM3, SIAE, SIDT2, SIM2, SIPA1L2, SIX1, SLAIN1, SLC10A3, SLC12A4, SLC12A6, SLC12A8, SLC14A1, SLC15A3, SLC16A10, SLC16A12, SLC16A2, SLC16A4, SLC17A6, SLC17A7, SLC18A3, SLC1A1, SLC1A3, SLC20A2, SLC22A15, SLC22A17, SLC22A23, SLC22A31, SLC22A4, SLC24A2, SLC24A4, SLC25A21, SLC25A30, SLC25A34, SLC25A43, SLC26A7, SLC26A9, SLC27A2, SLC29A4, SLC2A2, SLC2A3, SLC30A1, SLC30A4, SLC35D3, SLC35F1, SLC35F3, SLC37A2, SLC38A2, SLC38A3, SLC39A12, SLC39A2, SLC41A2, SLC43A1, SLC43A2, SLC4A10, SLC4A4, SLC4A8, SLC61A1, SLC6A17, SLC6A3, SLC6A6, SLC7A14, SLC8A2, SLC9A9, SLCO2A1, SLCO3A1, SLCO4C1, SLIT2, SLITRK4, SLN, SLPI, SMAD3, SMAD9, SMARCD3, SMCO4, SMIM10L2B, SMIM11, SMIM43, SMKR1, SMOX, SMPD3, SMPDL3A, SMTNL2, SNAI2, SNAP25, SNAP91, SNCAIP, SNCB, SNCG, SNPH, SNTB1, SNTG1, SNX16, SOBP, SOCS1, SOCS3, SOCS6, SOSTDC1, SOWAHD, SOX11, SOX13, SOX18, SOX2, SOX4, SP9, SPAG17, SPARC, SPARCL1, SPATA6, SPC25, SPECC1, SPIB, SPIRE1, SPOCK1, SPOCK2, SPOCK3, SPRED1, SPRY1, SPRY3, SPRY4, SPRYD3, SPSB1, SPSB4, SPTB, SPTBN4, SPTBN5, SPTSSB, SQOR, SQSTM1, SRCIN1, SRD5A3, SRGAP3, SRR, SRRM3, SRRM4, SSC5D, SSTR1, SSTR2, ST18, ST3GAL1, ST3GAL5, ST3GAL6, ST6GALNAC5, ST8SIA1, ST8SIA2, ST8SIA3, STAC2, STAM, STARD8, STARD9, STAT3, STC2, STK26, STK32A, STK39, STMN1, STMN2, STMN3, STMN4, STMND1, STOM, STON1, STON2, STRA6, STRADB, STRN3, STUB1, STUM, STX11, STX1A, STX1B, STX6, STXBP1, STXBP5L, SUGCT, SULF1, SULF2, SULT1A1, SULT4A1, SUN2, SUPT16H, SUSD2, SUSD4, SUSD6, SVEP1, SVIL, SVOP, SYDE1, SYN1, SYN2, SYNDIG1, SYNE1, SYNE2, SYNE3, SYNGR1, SYNGR4, SYNJ2, SYNPO, SYNPO2, SYNPR, SYP, SYPL2, SYT1, SYT12, SYT13, SYT14, SYT2, SYT4, SYT5, SYT6, SYT7, SYTL1, SYTL3, SYTL5, TAB2, TACR2, TAFA5, TANC2, TAPBP, TARS3, TBC1D19, TBC1D30, TC2N, TCEA3, TCEAL2, TCF4, TCHH, TCHP, TCP11X2, TDP1, TDRD7, TDRP, TEK, TENM1, TENM4, TENT5A, TENT5B, TESC, TESK2, TFAP2A, TFAP2E, TFCP2L1, TFPI2, TFR2, TGFA, TGFB2, TGFB3, TGFBR3, TGFBR3L, TGM2, THBS1, THBS4, THEM4, THRB, THRSP, THSD7B, TIMP1, TJP1, TLCD2, TLCD3B, TLE3, TLE6, TLL1, TLN2, TLR6, TM4SF1, TM4SF18, TMC6, TMCC3, TMEFF1, TMEFF2, TMEM108, TMEM117, TMEM121B, TMEM132A, TMEM144, TMEM145, TMEM150C, TMEM151A, TMEM151B, TMEM154, TMEM169, TMEM178A, TMEM178B, TMEM184A, TMEM198, TMEM207, TMEM231, TMEM237, TMEM35A, TMEM37, TMEM38A, TMEM52, TMEM59L, TMEM63A, TMEM63C, TMEM67, TMEM74, TMEM86B, TMEM98, TMOD1, TMOD2, TMPO, TMPRSS15, TMSB15A, TMTC2, TMX1, TNC, TNFAIP3, TNFRSF10A, TNFRSF10B, TNFRSF11A, TNFRSF11B, TNFRSF12A, TNFRSF25, TNFSF13, TNFSF4, TNK1, TNNC1, TNNI3, TNNT1, TNS2, TNS3, TNS4, TNXB, TOGARAM2, TOR4A, TOX, TOX3, TP53I11, TP63, TP73, TPBG, TPBGL, TPD52L1, TPK1, TPPP, TPRG1, TRABD2B, TRAF3IP3, TRAK2, TRDN, TREX1, TRIB3, TRIM36, TRIM47, TRIM55, TRIM67, TRIM7, TRIM9, TRIP6, TRMT9B, TRO, TRPC6, TRPM8, TSC22D3, TSGA10, TSHR, TSPAN12, TSPAN15, TSPAN17, TSPAN18, TSPAN5, TSPAN8, TTC39A, TTC39B, TTC7A, TTC7B, TTLL1, TTN, TUBA1A, TUBB2B, TUBB3, TUBB4A, TUSC1, TUSC2, TWIST2, TXK, UACA, UBASH3B, UBE2E2, UBE2E3, UBE2H, UBE2QL1, UBL3, UBR7, UBTD1, UCHL1, UGCG, ULK4, UNC13A, UNC13C, UNC5A, UNC5B, UNC5C, UNC79, UNC80, UPK3B, UPP1, UQCC5, USH1G, USP31, USP51, UST, UTRN, VASH1, VAV3, VCL, VEGFD, VGF, VIM, VIPR1, VLDLR, VRK1, VSIG10L, VSNL1, VSTM2L, VSTM4, VTCN1, VWA5B2, VWA7, VWC2, VWCE, VWDE, VXN, WDR31, WDR47, WDR72, WDR86, WDR89, WDSUB1, WFIKKN2, WLS, WNK4, WNT11, WNT5A, WNT7B, WSCD1, WSCD2, XIRP2, XKR5, XKR7, XYLT1, YJEFN3, YOD1, YPEL1, YPEL2, ZBBX, ZBTB10, ZBTB16, ZBTB47, ZBTB7C, ZC3H12A, ZCCHC12, ZDHHC11, ZDHHC2, ZDHHC21, ZDHHC22, ZEB2, ZFHX2, ZFP36L2, ZFPM2, ZIC1, ZIC4, ZKSCAN7, ZMIZ1, ZNF114, ZNF253, ZNF287, ZNF320, ZNF362, ZNF385D, ZNF404, ZNF436, ZNF467, ZNF488, ZNF491, ZNF525, ZNF528, ZNF536, ZNF540, ZNF575, ZNF630, ZNF676, ZNF703, ZNF704, ZNF708, ZNF709, ZNF711, ZNF80, ZNF804A, ZNF814, ZNF853, ZNF883, ZNHIT6, ZSCAN31, ZSWIM4, ZYX
